Paper: PMC4754439
Source: Rummagene, which extracts columns of genes from supplementary tables. Genes are given as human symbols even where the study used another organism, and not in the table's order.

Column: fphys-07-00044.nxml--Unnamed_0
Caption: The widths of multifractal spectrum obtained for all the subjects are tabulated in Table **1**  Pre and post meditation parameters as obtained by different techniquesSubjectC1C2C3C4C5C6C7C8Y1Y2Y3Y4
Genes (7): C6, C2, C3, C7, C5, NPY4R, C4A
